Paper: PMC3688911
Source: Rummagene, which extracts columns of genes from supplementary tables. Genes are given as human symbols even where the study used another organism, and not in the table's order.

Column: pone.0066513.s001.xls-Sheet1-Gene_name
Caption: in only the neutral vs. control comparison. All differently expressed transcripts are listed in **Dataset S1**  All differently expressed transcripts with log fold changes and p-values. (XLS)  Click here for additional data file
Genes (84): ABCA2, ABCC5, ADM, AKAP11, AKAP13, APBB2, ARMCX1, ATP2A2, ATP6V1G2, ATP6V1H, CA12, CD109, CDK13, CHGB, CLIP1, CMAS, COMP, CYCS, CYRIA, DLGAP1, DNAJA2, DNAJA4, DYNC1I1, ECHDC1, EGF, EHBP1, ELAVL2, ELOC, FBXL16, FKBP1B, FSTL5, FUT4, FYRD1, GCLC, GLRB, GLRX2, GNAL, GPC6, GPR107, GTF2I, HLA-DRB5, HMGN4, HSPA14, INPP5F, KIF13B, LTBP1, NAPB, NCOA7, NDUFAF4, NEFL, NREP, NRN1, NRSN1, NSF, P2RX4, PAPOLA, PAXBP1, PDE4B, PDK4, POLR3K, PPP1R12B, PRAF2, PTPRM, RAB6B, RFK, RPL36AL, RPS6KB2, RYR3, SCAF4, SERPINF2, SLC39A10, SMS, SNAP25, SREK1, STAM, SUGCT, TFIP11, UGP2, UNC5C, USP22, VKORC1L1, ZC3H4, ZNF507, ZNHIT3

Column: pone.0066513.pdf-1-Gene
Genes (14): AKAP13, ARMCX1, ECHDC1, EGF, ELAVL2, FYRD1, GTF2I, NRN1, NSF, PDK4, PRAF2, RFK, RPS6KB2, TICAM2
